Paper: PMC12702502
Source: Rummagene, which extracts columns of genes from supplementary tables. Genes are given as human symbols even where the study used another organism, and not in the table's order.

Column: DataSheet2.csv--gene
Genes (6): ATP2B2 FAIM2 FRMPD4 KCNC1 NOS1 SHC3

Column: DataSheet10.csv--genesymbol
Genes (387): AADACL3 ABCC12 ABR ACP2 ADCYAP1R1 ADD2 ADGRG3 ADGRG6 ADIPOQ AMER2 ANKRD63 AQP4 AQP6 ARFGEF3 ARHGAP27 ASB11 ASIC1 ATP10B ATP2A1 ATP2B2 ATP2B3 ATP8A2 B3GNT3 B3GNT7 BEST3 BOLL BRIP1 BSND BTG1 C10orf105 C10orf90 C11orf87 C11orf96 C21orf58 C2CD4C C9orf72 CABP4 CACNA1B CACNG2 CACNG8 CALN1 CAMK2B CAPN13 CASP14 CASR CBLN2 CCDC178 CCER1 CDH1 CDH18 CDH20 CDH7 CDH8 CECR2 CELF5 CELSR1 CELSR3 CES3 CHD1 CHRM2 CHST9 CIT CLIC6 CLSPN CLVS2 CLXN CMA1 CNBD2 CNGB1 COX6B2 CPEB1 CPLX2 CPLX4 CPNE7 CREG2 CRISPLD2 CSAG1 CSRNP1 CSRP1 CTNNA2 CUX2 CYLC1 CYP11B1 CYP1A2 CYP24A1 CYP26B1 CYP2C18 CYP8B1 DAGLA DCUN1D3 DCX DGKB DGKD DGKG DHH DLGAP3 DNAAF19 DNAI1 DNAJB1 DNMT3B DOCK5 DPP6 DSC3 DTX1 DUOX2 E2F7 ELOVL2 EMID1 EMX1 EPB41L4B ESRRG ETNPPL EXPH5 EYA1 FAIM2 FAM131B FAM221B FAT2 FBXW10B FCGR3B FLVCR2 FNDC10 FOXJ1 FREM2 FRMPD4 FSHR G6PC1 GABRA2 GABRA3 GABRG2 GABRG3 GADD45B GALNT14 GDF5 GFAP GINS1 GINS3 GJD3 GMNC GPCPD1 GPD1 GPR139 GRAMD2A GREB1 GRIA4 GRIK4 GRIN2B GRIP1 GRM1 GRM7 HES2 HMGCLL1 HNF4A HOXA1 HOXD13 HSPH1 HTR1F HTR2C HYDIN IAPP IFI44L IGDCC3 IGF2BP1 IL1RAP IL22RA2 IL36B IQSEC3 ITGA5 ITIH6 JPH4 KANK4 KCNA1 KCNA7 KCNC1 KCNC2 KCNH5 KCNIP1 KCNIP2 KCNJ6 KCNK10 KCNK12 KCNK2 KCNK5 KCNQ2 KCNS2 KCP KIAA1549 KIF18B KIF2A KIF5A KIF6 KLHL31 KLK10 KLK13 KLK4 KRT6A KRT78 KSR2 L1CAM LDLR LGSN LMCD1 LRGUK LRRC2 LRRC3 LRRC3B LRRC74B LSAMP MDGA2 MEIOC MEP1A MEX3A MFAP3L MGAT5B MINAR1 MIOX MOBP MPPED1 MREG MS4A10 MXD1 MYLK3 MYO1A MYO7A MYT1L NEBL NECAB2 NECTIN4 NEFL NEUROG2 NMNAT2 NOS1 NRGN NTNG1 NUDT14 OAS1 OAS3 OC90 OCM ONECUT2 OTOP3 PAPLN PAQR4 PAQR9 PAX7 PCDH15 PCDHAC1 PDE4B PDE4D PDK3 PEX5L PGBDF PIANP PIMREG PLA2G15 PLIN1 PLXNA1 PNMA3 PNPLA5 POU2F3 POU3F4 PPP1R12B PPP1R1B PRDM7 PRDM9 PRKAG3 PRMT8 PROX1 QPRT RAB3IL1 RAB42 RASEF RAX2 RBFOX1 RBFOX3 RET RFX4 RGS7 RIMKLA RIMS2 RIT1 RNF212 RPH3A RRM2 RSAD2 RSPO4 RTBDN RUFY4 RUNDC3A RXRG S100A7A SACK1B SCG3 SCN1A SCN3B SCN5A SCN8A SCUBE1 SDR42E1 SEPTIN3 SERPINB13 SHANK1 SHANK2 SHC3 SHISA6 SHISA9 SIGLEC11 SIGLEC6 SLC12A3 SLC12A5 SLC17A4 SLC24A2 SLC25A24 SLC26A7 SLC34A2 SLC35G3 SLC36A2 SLC38A1 SLC5A12 SLC6A11 SLC6A12 SLC6A20 SLC6A7 SLITRK2 SLITRK3 SLITRK5 SNTG1 SNTN SOX11 SQSTM1 SRD5A2 SRRM4 ST8SIA5 STK26 STMN4 STRA6 STX1B SYN2 SYN3 SYNPO2L SYNPR SYT13 TENM2 TF TFAP2B TMC1 TMC2 TMEM154 TMEM196 TMEM229B TMPRSS3 TNNI1 TNR TNS4 TOX3 TPH1 TPSB2 TRIM55 TRIM63 TRIM9 TRPV3 TTBK1 UAP1L1 UBXN10 UBXN2B UGT3A1 UGT3A2 UNC13A UNC5D UNC80 USH2A USP15 VAX1 VGF VNN2 VSX1 WNT5A XKR7 XRCC2 YPEL5 ZBTB8B ZFR2 ZG16 ZIC3 ZMAT4 ZNF334 ZNF488
